Paper: PMC11794695 (part 2 of 2)
Gene lists read by software from the paper's tables and supplementary files (Rummagene). Names were converted to human gene symbols, whatever the organism studied; row order is not kept.

Column: 41536_2024_382_MOESM2_ESM.xlsx-Combined_secreted_proteins-ProteinID
Genes (775): DBI RPL5 LGMN FAM3C CCT3 MDH2 PRNP CORO1B TPT1 CTSD RPLP2 RPLP0 XYLT1 AEBP1 SERPINB6 HLA-C SORD PTPA PSMB5 ENO1 CTSB HLA-B HEXA ST13 OLFML2B CTNNB1 ALDOA PSMB9 SCUBE3 COL4A2 MYH10 XRCC6 NEGR1 PROCR FBN2 NAPA ARPC1A KARS1 S100A6 PPIC RBMX S100A4 DSTN PRG4 LDHA CTHRC1 CAPZB LOXL2 IGFBP6 MYL9 RAB6A KRT18 CRABP2 CROCC FAT1 TPM3 ACTR2 CAPZA2 TIMP2 PGLS TIMP1 PCBP1 IQGAP1 ACTN1 LAMA2 C4A COL7A1 OLA1 ICAM1 CAPNS1 NAGK HSP90AB1 CTSC AP2M1 NUCB2 DPYSL3 ARPC3 CST1 HDGF CLSTN1 APOC3 CCT5 TUBA1A ACTR1A NID1 YWHAB PDIA4 CCT2 NME2 IGFBP2 RPL24 MYOF RPS19 SEPTIN11 YBX1 DNPEP SUB1 DPYSL2 PSMB1 PDIA6 VPS35 MYDGF PSMD11 VAT1 DUT PPP1R7 PSME1 CRIM1 VEGFA CXCL10 DDT ADM FLRT2 PLAUR IL6 TCP1 IGF2 AHCY CD14 CNN2 EFEMP2 PCBD1 MAN2A1 DYNC1H1 RPS27A ATP6AP1 SEC13 EIF3B PTGDS THBS2 CD81 MDH1 RPS26 HSPG2 TPM4 CLIC1 PCBP2 C3 PSMA3 EEF1G ATIC GGH GRB2 FLNA SERPINH1 ITM2B ARPC2 CCN1 RPS14 RARRES2 MCAM HSPA5 FABP5 USP14 SPON2 PABPC1 TNXB LTBP3 NACA PPIA PITPNA TGFB1 TARS1 PSME2 ILF2 PRDX2 COPA RBP4 CCL2 COL6A3 STMN1 STAT1 CBR1 PPIB TXNDC5 ALYREF CAP1 CAPG COL6A2 EHD4 ABI3BP CSPG4 SND1 SERPING1 PA2G4 CXCL12 C4B RPS16 CPQ DKK3 TUBB6 RPL23A ISLR WDR1 INS EIF2S1 RAC1 CYTL1 CPPED1 PLAT GRN CDH11 TRIM28 SDC2 ARPC1B THBS1 PSMB6 EZR CD248 MYL3 PRDX1 UBE2V1 NOTCH2 COL18A1 PCOLCE2 RPL14 RPS20 CTSS NOTCH3 ACTB ARHGAP1 GPC6 CXCL11 FLT1 RARRES1 PLD3 SECTM1 CXCL16 VIM PSMC3 LUM ARHGDIA MXRA5 CACYBP BASP1 SHMT2 LRRC15 UBE2N RUVBL1 VCAM1 STC2 SEPTIN9 RPL4 GDF6 FASN ACTC1 PSMC6 COMP PGM2 NT5E DCTN2 PTBP1 PLOD1 CCDC80 PDCD5 PSMD3 CSE1L CALU SPTAN1 SFRP4 PFN2 DPP3 TXNRD1 SDCBP AXL RPS3 PHGDH ATP5F1B KPNB1 IGF2R CST2 COL15A1 CS HSPA6 MYH9 THY1 PCMT1 LAMB1 CHI3L1 QSOX1 SRPX CMPK1 FNDC1 EIF4A1 PTN LTBP1 SFN AARS1 SIL1 MXRA8 PNP SPOCK1 CTSL CFD ITIH4 COL3A1 RPL11 VASN RNASE4 CFH SELENBP1 LAMA1 CLEC11A ACLY SDC1 TGM2 CALR PDCD6IP YWHAZ SERPINF1 LOX EEF1A1 H2AC18 MTAP XPNPEP1 TXNDC17 GBP1 DSP HPRT1 CX3CL1 CSRP1 SULF1 BSG THBS3 CRLF1 PSMA1 VMO1 GSR ARPC4 COL5A3 BTD SVEP1 OLFML3 MMP2 PRDX6 ARPC5 H2AC11 PVR STC1 GREM1 MINPP1 RAB2A SPARC DCD CCT6A HSPA4 SERPINB7 LAMB2 TGFBI WARS1 LGALS1 UGDH MFAP2 PSMB2 EIF3I PCNA FSTL1 EEF2 SSC5D MYL12B ENPP2 GNB2 HMGB1 SCG2 RPS8 RHOC SH3BGRL IGFBP7 PLOD2 EHD2 TALDO1 HSPB1 COL5A1 MAPK1 ITGBL1 ARF3 COL14A1 TKT INHBA FBLN2 NHERF2 CLIC4 SERPINE2 CFB NME1 MASP1 CNDP2 VTA1 PLTP NAMPT EIF6 PPP2R1A TTN ACP1 OTUB1 HSPD1 UBE2V2 RDX PAFAH1B1 UGP2 H4C1 RPS15A CFL2 PAICS RARS1 NEDD8 GSTP1 LMAN2 RPS13 CPA4 GOT2 ANGPTL4 EDIL3 PTX3 PDGFC LTBP2 S100A16 PPA1 FSTL3 HAPLN1 ACTR3 GSN P4HB HMGB2 SPP1 ENO2 LAMA4 GNG12 TLN1 IGFBP4 ALDOB CTSA RPSA PRSS3 HTRA1 GBA1 YWHAG BMP1 NID2 MDK GBE1 SRP14 HPX MFAP4 XRCC5 CXCL1 TUBB MFAP5 CSTB PSMA5 TUBB8 HLA-A PSMA2 SRGN TNPO1 NIBAN2 AKR1B1 SSBP1 COTL1 EIF2S3 PSMD2 COL6A1 FLNB ST3GAL4 CCT7 SCRG1 PRSS23 GOLM1 COL1A2 TAX1BP3 SEMA3C ALCAM SEPTIN2 NPEPPS DKK1 PXDN FUCA2 VCAN ESM1 AKR1A1 WNT5A RPS11 CTSZ NUCB1 ACTN4 TGFB2 PTGES3 QDPR NARS1 SMOC1 CPE SLC3A2 CXCL6 SOD1 RAP1B SLIT2 ACAN CAPN2 TMSB4X PSAT1 HNRNPM SEMA7A PSMA6 KLK10 GPI TNFAIP6 NUCLEOLIN PSMD6 IDH1 MATN2 NRP1 LAMC2 HLA-G PARK7 AHSA1 CLU CCN2 ANXA5 CD82 COL11A1 LAP3 PSMA4 PPP2CA SNED1 C1S CXCL9 B4GALT1 TFPI2 PCOLCE AGRN PGD AK2 COL1A1 PYGB PKM NTM ECM1 GPC1 LAMA5 COL12A1 ADAM10 PSAP CXCL5 HNRNPC SH3BGRL3 SEPTIN7 GLRX LGALS3BP C1R AK1 P3H1 HGS VCP IL18BP EXT2 CCT8 IGFBP5 PFN1 PLOD3 TWF2 GDF15 PGK1 RACK1 PGM1 SDF4 CHID1 COL4A1 YWHAH MMP3 RPL30 PSMB3 CFL1 MYL6 RNH1 HSPA9 GDI2 SFRP1 GBP2 YWHAE EMILIN1 PPP1CA LGALS9 TINAGL1 STX7 SERBP1 DAG1 RPS28 JUP UBA1 CES4A SPTBN1 ACTG1 S100A13 SERPINB2 BGN UBE2D3 TFPI HNRNPK GSTO1 RSU1 FKBP4 PDCD1LG2 CLEC3B TUBB2A ISG15 ANXA2 NRP2 FAU MANF CAPZA1 FBLN1 ADH5 CD44 COL5A2 CLTC ATXN10 APP RPL12 HSPH1 MVP ANPEP PDIA3 TUBB3 RPS25 YWHAQ TPI1 MARCKSL1 FBN1 IL4I1 NIT2 HSPA1A RAN LTA4H HEBP2 CXCL8 LDHB NPC2 TF RPL10A CDH2 C11orf68 CCL5 PSMD14 PENK FMOD IGFBP3 MMP9 RAB11A B2M G6PD FSCN1 FST VNN1 ATP6V1B2 DDAH2 FAM20A RPL3 HEXB ATP6V1A HNRNPA1 CD99 SLC1A5 RUVBL2 IFI30 CCT4 PRDX5 PSMB4 BLVRA ACOT7 RPS4X PSMD12 TUBB4B OLFML1 NECTIN2 GSS GOT1 SDC4 MFGE8 PAMR1 CDC37 GAPDH C1QBP RAB1A SMS ARF4 LOXL3 PAPPA CST3 RPS18 ADSS2 MMP1 CFI CRK C2 IGLL5 PFKP PLEC MARCKS NUTF2 GALNT2 FH AHNAK MSN RPS9 PSMB7 PRELP PHPT1 GALNT1 PSMC2 SRPX2 SERPINB1 TNC APOB CKAP4 HSP90B1 PI16 PEBP1 RPS5 LAMC1 S100A11 HSP90AA1 ATP6AP2 RPS3A EEA1 HSPE1 GAS6 TXN PTGFRN PGAM1 CD59 PEPD MAN1A1 RPL27 MIF VCL CAND1 PSMB8 ADAM9 COL26A1 ITGB1 MAMDC2 CAPN1 CYRIB COL2A1 DSG2 DCN DSC3 HSPA8 IDO1 ADAMTSL1 PSMA7 PLAU RPS2 SERPINE1 QPCT TNFRSF11B GLOD4 ANXA1 EFEMP1 TAGLN2 PDXK HAPLN3 CKB ILF3 RHOBTB3 CDH13 SOD2 GLO1 CSF1 VEGFC HNRNPA2B1 FN1 S100A10 H3C1 CDC42

Column: 41536_2024_382_MOESM2_ESM.xlsx-DE_of_proteins_resting-licensed-ensembl_ID
Genes (723): CFL2 TUBB4B IGF2R AKR1A1 RPL3 SULF1 RPS8 TXNDC5 RSU1 YWHAH TFPI TUBB8 PSAT1 CRABP2 RPS2 PA2G4 PAICS ALDOA SPTBN1 GRB2 MSN SLC1A5 PSMC2 PRNP RUVBL2 S100A11 AARS1 EIF3I RAB1A CLEC11A PRDX1 PPA1 SERPINE2 PSMA4 FST RPL24 LTBP3 CCN2 S100A10 YWHAB RHOBTB3 PXDN DSP CAND1 MATN2 COL15A1 LAMB2 BSG IGFBP4 NT5E RPS4X GLRX ANPEP CKB FAT1 PI16 CALU IGLL5 CAPZB PSMA5 PCBP1 PPP2R1A TNFRSF11B CXCL12 NIBAN2 NID2 HSPA5 DSG2 SERBP1 SLIT2 GNG12 DPP3 RPL23A COL6A1 CES4A GDI2 ILF3 RPLP2 PPIA FH MINPP1 NARS1 DNPEP YWHAQ INS CD81 FUCA2 PLAU SLC3A2 SEC13 VTA1 ALDOB PGK1 IDO1 UBE2N PTN FBLN1 CPQ S100A13 ADH5 LGALS9 MYDGF VAT1 ENO1 ANGPTL4 LOXL3 CORO1B PSMC6 RPL11 YBX1 S100A16 EMILIN1 PDIA4 H2AC11 TGFB1 MARCKSL1 SORD EIF3B TTN QPCT VPS35 EIF2S3 SPP1 FBN2 VCP PSMD2 CSE1L H2AC18 ANXA2 PLOD3 IGFBP6 IDH1 MXRA8 MFAP4 COL5A3 PCBD1 FBN1 NTM VCL RPS11 RPS20 NAMPT NAPA APP WDR1 PLD3 ARF3 TPI1 CXCL11 SERPING1 TALDO1 PAPPA CLTC LAP3 CDC37 DPYSL3 CYTL1 ST13 LAMA4 FABP5 TXN SIL1 MDH2 ATP6V1A ANXA1 FLNA MXRA5 SND1 HDGF RPS5 GDF6 QSOX1 ADM NOTCH3 CXCL6 CX3CL1 VCAN OLFML2B CXCL5 SOD1 TRIM28 PGAM1 PPP1CA DCD MCAM CAPZA2 GLOD4 GDF15 NRP2 FAM20A DSC3 HNRNPK RPS3A AK2 TNPO1 COL14A1 CLSTN1 COMP TWF2 COL6A3 RACK1 FLT1 CCT8 HNRNPA1 INHBA RARS1 ECM1 COL18A1 HSP90B1 SECTM1 RPS27A PCOLCE MYH10 IGFBP7 HNRNPM SERPINB7 HMGB2 PDGFC CD99 FLNB VNN1 NUCLEOLIN CTSZ PPP1R7 MARCKS CLIC4 CXCL10 CTSS FSTL1 RPS28 NRP1 ATP6AP1 SSC5D FAM3C PTGDS ITIH4 PGM1 THBS1 GSS NAGK COTL1 ACAN PGD RARRES2 MASP1 ST3GAL4 ACOT7 RPS19 MMP1 TIMP1 SEPTIN7 LDHB PTGFRN BTD MYL12B KPNB1 LAMA1 SPARC PEPD SNED1 SCUBE3 GBP2 CNDP2 CD44 BMP1 IL6 CTSL LAMC1 CAPN2 TXNDC17 ATP6V1B2 PSMA6 PSMD3 CAPNS1 VEGFA TMSB4X PTGES3 CSF1 ARPC3 GNB2 C11orf68 RNASE4 SUB1 LRRC15 PHGDH APOB PSMC3 XPNPEP1 CALR LAMB1 RBMX WARS1 TPM3 EEF2 PFKP PRSS3 RAN SDF4 TFPI2 SVEP1 MDK TARS1 OLFML3 GBP1 OLA1 ACTR1A FSTL3 CHI3L1 THY1 EZR CTSC PHPT1 RPL27 FAU GLO1 CDH13 MANF DAG1 IQGAP1 EIF6 GALNT1 H4C1 CTSD SMOC1 RPLP0 HTRA1 HEBP2 CCT4 CAPN1 KARS1 OLFML1 GAS6 PLAT SFRP1 FLRT2 SRPX VEGFC GSTP1 ARPC4 GOT2 AHSA1 PRSS23 STX7 CSRP1 CTSA MDH1 HSPA9 NACA PRDX6 PLEC ARF4 SH3BGRL3 TGM2 CBR1 CKAP4 ADAM10 JUP CAPG RPS13 NME2 SRPX2 C1QBP TUBB6 ATP6AP2 ARHGDIA ISG15 P4HB PSMB4 ADAMTSL1 C1S DUT RAB11A THBS3 LOX ACLY TUBB2A ENPP2 RPS14 MMP3 PENK MAN2A1 PSMB2 MYL9 SERPINB2 TCP1 PKM PAFAH1B1 STC2 ITM2B PDCD6IP EHD4 ADSS2 HSPD1 GSTO1 LGALS1 MMP9 DYNC1H1 PDCD5 CPA4 PSMA7 PSMB6 LMAN2 CSTB SPOCK1 AK1 TNC HSP90AA1 LTBP1 SH3BGRL COL1A1 SDCBP KRT18 IGFBP3 GPC6 EXT2 ACTR2 HAPLN3 S100A6 EHD2 ICAM1 UBA1 RPL30 PPIC STAT1 ACTG1 COL4A1 SPON2 PRDX2 TNFAIP6 ARPC5 ATP5F1B XRCC6 CXCL16 HAPLN1 TUBB3 GPC1 PABPC1 EEF1A1 FNDC1 CPPED1 MTAP MAN1A1 PDIA3 COL11A1 UBE2V2 UGDH MYH9 RPL4 PPIB PTBP1 B4GALT1 KLK10 SERPINB6 AHCY TPT1 MYOF SDC2 GAPDH FN1 TGFBI UBE2V1 HEXB ITGBL1 PVR RPS26 PAMR1 RPL14 VCAM1 AP2M1 PSMD6 RAB2A FBLN2 RPSA DSTN PARK7 AEBP1 AKR1B1 HMGB1 AHNAK THBS2 CCN1 CFI CCT3 CD14 EEA1 RAB6A NIT2 HSPA6 CYRIB CCT6A EDIL3 PFN1 GRN USP14 DBI LAMC2 EFEMP1 G6PD RAP1B PGM2 NUCB1 BGN HEXA HGS YWHAZ TPM4 PDCD1LG2 HSPE1 RPL10A SRP14 SELENBP1 HNRNPC CMPK1 SFN PLTP QDPR ENO2 SCRG1 CD82 LTBP2 CLEC3B CCT2 PRDX5 RPL5 RBP4 COL5A1 ABI3BP SDC4 PNP TF FMOD H3C1 ACP1 CDH11 COL12A1 TXNRD1 GOT1 LGMN CHID1 C3 HSPG2 RHOC SHMT2 CCDC80 IGF2 CCT5 CTNNB1 CROCC RPS3 IL4I1 MFAP2 ARHGAP1 ILF2 ACTN1 TIMP2 PSMA1 MFAP5 PITPNA COL5A2 SPTAN1 OTUB1 TAX1BP3 PRELP CST3 PSMB7 UBE2D3 IL18BP TUBA1A PTX3 ESM1 CAPZA1 MYL6 PSMB5 UGP2 CXCL1 PLOD1 PCNA EIF2S1 VMO1 ACTC1 COL7A1 ATXN10 COL2A1 DPYSL2 BLVRA GOLM1 GGH FSCN1 NUCB2 CNN2 IGFBP2 BASP1 COL1A2 PEBP1 CSPG4 PSMD14 COL4A2 SMS EEF1G SERPINE1 PCBP2 DKK1 ALYREF PFN2 PLAUR CAP1 PCOLCE2 COL6A2 HSPA8 PROCR APOC3 MFGE8 LOXL2 AGRN ACTR3 CDH2 GBE1 SEPTIN11 GSN IGFBP5 TGFB2 NOTCH2 CD248 GALNT2 CTHRC1 LTA4H HSPH1 RNASE1 SERPINB1 XYLT1 HPRT1 P3H1 DCTN2 NEGR1 ALCAM AXL PDXK VIM YWHAG S100A4 CST2 PRG4 SEPTIN2 PPP2CA PDIA6 DCN XRCC5 CS HSPB1 CST1 LUM CFL1 EFEMP2 SCG2 MMP2 CPE COL3A1 STMN1 STC1 PTPA CXCL8 GSR PSMD11 RPL12 COL26A1 TINAGL1 ARPC1B HSPA4 DKK3 MYL3 HNRNPA2B1 ACTB COPA ATIC ANXA5 CRK PCMT1 NECTIN2 ARPC1A ITGB1 NHERF2 RPS15A CCT7 PYGB RARRES1 CACYBP MVP PSAP SERPINH1 EIF4A1 NPC2 ARPC2 TAGLN2 FASN LAMA2 HSP90AB1 RPS16 NUTF2 WNT5A TKT SDC1 NPEPPS SRGN CXCL9 CLU PSMA3 NID1 TLN1 PSMD12 CFH CCL2 PLOD2 RDX SEMA3C LAMA5 HPX IFI30 CRLF1 LGALS3BP MAPK1 PGLS NME1 SFRP4

Column: 41536_2024_382_MOESM2_ESM.xlsx-DE_of_proteins_resting-licensed-User_ID
Genes (774): VAT1 TARS1 OLA1 AP2M1 SRPX GOT2 THBS1 CST3 C1QBP GLRX COL5A2 SHMT2 SRP14 AHCY LAMA5 PSMD11 ISG15 S100A6 SPOCK1 OLFML1 GPC1 MMP2 FBLN2 ARF3 PGLS TPM4 THBS2 DCD MVP CCT4 PRG4 PAICS GSN MAN2A1 KRT18 FUCA2 PSMB8 PDCD5 GSS NIT2 EFEMP2 P4HB UBE2V1 PPA1 MDK MYH10 HSPD1 DYNC1H1 CFL1 RUVBL2 RNH1 NAGK TNC DPP3 COL5A1 BASP1 TFPI ALDOB ARPC3 TLN1 LTBP3 PHGDH OLFML2B RHOC CROCC GNB2 RAB1A SFRP1 SEMA7A SNED1 ACP1 LOXL3 COTL1 AK1 COL6A3 RACK1 KARS1 GSR HGS UGP2 SORD STAT1 DKK1 PLAU MTAP IFI30 RPL23A CCT8 RBP4 CLIC1 MFAP5 ILF3 CSTB BTD RPLP0 PSMD12 CCN2 DSC3 XYLT1 RPS3A RARRES1 PLOD3 MAN1A1 CCT3 MINPP1 AXL PSAT1 FH FST COL26A1 LAMA4 OLFML3 COMP RDX ATP5F1B CCN1 CYRIB WDR1 VEGFA CAPNS1 CXCL8 SERBP1 G6PD FLNA CPE UBE2N TNXB PCNA GGH CES4A SERPINE1 GDF6 PRNP PSMC6 SCG2 NOTCH3 TNPO1 SPARC RHOBTB3 ANXA2 HLA-A ST3GAL4 PSMA1 CFD CFB RPL3 SERPINB7 CCT2 NME2 ANXA1 TWF2 HEXB NT5E CTSB ANPEP MYH9 LAMA2 GPC6 NAMPT CNN2 FAU SRPX2 HNRNPC S100A4 AKR1A1 ACTB QPCT HNRNPK YWHAQ ANXA5 SEPTIN9 HTRA1 SPTAN1 RPS18 RPS2 HNRNPM EEF2 YWHAZ COL6A2 SND1 NID1 SLC1A5 PCBD1 B2M HSPB1 PTGES3 YWHAG TCP1 NECTIN2 NAPA RPS3 HSPE1 RPL11 PSMA6 PLOD2 ILF2 MAPK1 TNFAIP6 VPS35 STX7 ANGPTL4 PGM1 FBLN1 CKB AKR1B1 COL11A1 ADM APOB RPS16 RAN SCUBE3 NEDD8 RPL30 SMS STC2 CCT7 SERPINB1 DDT GBA1 CD14 SSC5D CAPZA1 CAND1 SMOC1 PSMB2 ADSS2 PI16 INHBA CKAP4 TUBB3 C4A CRLF1 COL18A1 RPS25 PROCR HNRNPA2B1 NTM NEGR1 RPS20 LOX LGALS1 TAGLN2 GBP1 NHERF2 VCL PDXK DNPEP PRDX5 EIF3I CTSZ AGRN PEPD CORO1B PAPPA PABPC1 MFGE8 SULF1 TXN SEPTIN7 SPTBN1 TUBB2A GAS6 CTNNB1 XPNPEP1 CRK TXNDC5 OTUB1 CYTL1 PPP2R1A IGFBP7 THY1 SEPTIN2 CFH DBI TIMP1 PRELP APP ADAM10 IGF2R CS BLVRA PLD3 NARS1 PCOLCE CD44 MXRA5 S100A10 ARF4 TALDO1 GBP2 CST1 HSP90AA1 ADAMTSL1 CMPK1 CPQ TNFRSF11B YWHAH SOD1 CRABP2 TGFB2 ARPC1B FSTL1 MYL12B SPON2 RAB6A SEPTIN11 COL2A1 RPS13 ALDOA GPI ECM1 CXCL10 FNDC1 LDHA IGF2 CACYBP LTBP2 HAPLN1 EDIL3 RPL4 C4B ACAN GLOD4 TUBA1A CNDP2 PRDX6 BMP1 CCT6A QSOX1 PSMB1 GALNT1 RPS11 MASP1 RPS4X COL14A1 SPP1 PXDN FSCN1 RBMX S100A11 PHPT1 HSP90AB1 UBE2D3 SERPING1 SFRP4 CHI3L1 HSP90B1 NUCB2 MAMDC2 HNRNPA1 ARPC1A NME1 RSU1 TUBB8 CTSS HLA-B SDC1 IL6 PSMB6 RPS26 CALU CLIC4 PEBP1 LAMB2 LGALS9 PSMC2 EEF1A1 ACTR2 PDIA6 TXNRD1 PSME2 THBS3 DSP HSPA5 MANF PSMA5 LAMC1 DUT TMSB4X SLC3A2 SSBP1 PENK PSMA4 ACTC1 DPYSL2 VMO1 PTGFRN PSMB4 RPL10A CXCL11 HAPLN3 ITGB1 RPL5 HLA-G TUBB6 RUVBL1 PRSS23 DSG2 ATP6V1B2 GSTP1 XRCC5 SERPINH1 EMILIN1 MDH1 CSRP1 MATN2 ISLR PSMA3 HSPH1 SVEP1 PSMD6 CD248 NACA ARPC2 HDGF PPIB IGFBP5 PCBP1 PDCD6IP CSE1L ARHGAP1 DCN QDPR PFN2 PRDX2 VTA1 ENO2 COL6A1 EIF3B SEC13 DAG1 PGAM1 SLIT2 CD82 PLAT MYL6 DDAH2 RPL14 LDHB RPS9 GRN CCL2 ARHGDIA PCBP2 CXCL6 MFAP2 SECTM1 PSMB7 PSMB5 TTN FAM3C CTSC EFEMP1 CST2 SH3BGRL IGFBP6 EIF4A1 LAMC2 STC1 SUB1 SELENBP1 HSPA9 DKK3 SERPINF1 SEMA3C PCOLCE2 CAPN1 ITIH4 PSMA7 CLEC3B NUCB1 GLO1 SDCBP SOD2 TAX1BP3 SIL1 TGFBI PCMT1 CAPZA2 CXCL9 MMP1 CFI ESM1 TPT1 NUCLEOLIN MSN VIM FLRT2 GAPDH FAM20A RNASE4 SRGN TPM3 ENO1 USP14 AHSA1 CTSD C1R PKM CCT5 AEBP1 C1S HMGB1 H4C1 PGM2 PTGDS PSAP IGLL5 PARK7 CAPN2 LMAN2 CXCL16 PPIC ATIC CPPED1 PAMR1 FN1 TKT MARCKSL1 PPP1CA FAT1 KPNB1 CDH11 LRRC15 ACTN1 COL4A1 NRP1 CTSA NUTF2 UBA1 CD59 GALNT2 RPS5 CXCL5 MYDGF PA2G4 RPS15A PPP2CA NIBAN2 RARS1 CBR1 ALCAM NID2 RPLP2 PLTP P3H1 FLT1 CXCL12 PDCD1LG2 CXCL1 ARPC5 COL7A1 LGMN PYGB TGFB1 IDH1 IGFBP2 TFPI2 CDC37 SERPINB6 CSPG4 FBN2 S100A13 HSPA1A PDGFC PLAUR EHD4 RPL12 LAMA1 COL1A1 RARRES2 LTA4H CTSL PSMD2 SFN PTBP1 RAC1 MMP3 LGALS3BP ADAM9 CTHRC1 HEXA MCAM GOLM1 PSMD3 EHD2 UBE2V2 ATXN10 PTX3 PNP ALYREF CRIM1 COL12A1 PSMB3 MDH2 PVR LTBP1 PRSS3 MARCKS PITPNA BGN TUBB HSPG2 VCAM1 CLTC LAP3 FBN1 TF SCRG1 CDH2 MIF ST13 PAFAH1B1 PTPA VASN AHNAK RAB11A CLU WNT5A MXRA8 ACTN4 DCTN2 ACLY NPC2 HEBP2 NRP2 SERPINB2 CX3CL1 RPS19 GSTO1 RPS14 ENPP2 HSPA8 CPA4 CFL2 CCL5 UGDH S100A16 TIMP2 PSMB9 YWHAE PLEC XRCC6 COL1A2 HLA-C LOXL2 RPL27 ATP6AP2 GOT1 TGM2 C3 GDI2 NPEPPS EIF6 VCAN RPL24 SDF4 DSTN SERPINE2 FLNB IDO1 PFKP H3C1 STMN1 EEF1G MYL3 TINAGL1 HPRT1 C2 CSF1 EXT2 PGD ACTR3 RPSA IGFBP3 PDIA4 MFAP4 RAP1B ACTR1A PSMA2 CD81 APOC3 GREM1 FABP5 EEA1 PDIA3 KLK10 HSPA4 RPS28 IL18BP COL5A3 FASN GDF15 TUBB4B PPIA CAPG SDC2 ABI3BP CLEC11A AK2 GBE1 PTN IQGAP1 YBX1 CAPZB SDC4 PRDX1 CAP1 PSME1 HMGB2 RPS27A COL4A2 EIF2S1 CHID1 CALR CDC42 MYOF COL3A1 VNN1 COPA PLOD1 INS ATP6V1A CCDC80 TXNDC17 PFN1 LAMB1 BSG CDH13 WARS1 SH3BGRL3 LUM ICAM1 H2AC18 B4GALT1 NOTCH2 ADH5 PPP1R7 ACOT7 PSMC3 IL4I1 YWHAB GNG12 EIF2S3 VCP ITM2B PSMD14 HSPA6 IGFBP4 RAB2A H2AC11 FKBP4 PGK1 DPYSL3 FSTL3 JUP MMP9 EZR FMOD ARPC4 ITGBL1 ACTG1 TPI1 CD99 COL15A1 CLSTN1 GRB2 TRIM28 VEGFC RPS8 MYL9 AARS1 HPX ATP6AP1
